Paper: PMC4960557
Gene lists read by software from the paper's tables and supplementary files (Rummagene). Names were converted to human gene symbols, whatever the organism studied; row order is not kept.

Column: srep30451.nxml--Unnamed_0
Caption: of oligonucleotide primers for IL-4, IL-5, IL-13, CCL5, CCL11 and CCL22, as shown in **Table 2**  Oligonucleotide primers used for RT-PCRIL-4IL-5IL-13CCL5CCL11CCL22β-actinGAPDH
Genes (7): CCL11, CCL22, CCL5, GAPDH, IL13, IL4, IL5
